Paper: PMC11493040
Gene lists read by software from the paper's tables and supplementary files (Rummagene). Names were converted to human gene symbols, whatever the organism studied; row order is not kept.

Column: AMS-20-4-128387.nxml-Table_I-DEGs
Genes (16): ANGPTL1, ATRNL1, FRK, GRIA1, MRAP2, NEGR1, NPNT, NPR3, PLCB4, PLN, SCRG1, SLC2A12, THRB, TPH1, TTLL7, UNC13C

Column: AMS-20-4-128387.nxml-Table_I-DEGs_1
Genes (14): ACADL, ACTC1, ANPEP, CCR1, CD180, CNN1, CNTN3, FIBIN, ITGAX, MME, NPL, PLEK, PRUNE2, VAV3

Column: AMS-20-4-128387.nxml-Table_II-Nodes
Genes (11): ACTC1, ANPEP, ATRNL1, CCR1, CNTN3, FGF2, GRIA1, ITGAX, MME, NEGR1, PLEK

Column: AMS-20-4-128387-s1.pdf-1-FAR2
Genes (44): ACTN4, AGTR1, ASIC2, ATG12, BRAF, CALM1, CCL4, CD274, CD36, CREBBP, CSNK1E, CSNK1G1, F5, FZD1, HK2, HNF1B, ICOS, IFNA4, IGF1, IL23A, MS4A2, MTOR, MYH13, NUMB, OR4F5, PGF, PLA2G10, PLA2G6, PLXNC1, PPP3R1, PRKCB, PTK2, RHOA, RIPK1, ROCK1, RPS6KA6, SCNN1G, SOCS2, SPHK1, TNF, TNFSF13, TNN, VASP, XIAP

Column: AMS-20-4-128387-s1.pdf-2-RAB11A
Genes (30): ADAM17, BRAF, CACNG1, CD8B, CEBPA, CREBBP, EIF2AK3, ERBB2, FCER1G, FZD9, IFNG, IGF1, IL1B, ITGAL, KDELR3, KLRC1, MAP2K2, MAP3K5, MAPK9, MT-CO1, MTOR, MYD88, PDGFD, PGF, RHOA, RYR2, SLC38A3, TSHB, VEGFA, XIAP

Column: AMS-20-4-128387-s1.pdf-2-AQP3
Genes (29): ATP1A3, BAD, BRAF, CACNG6, COL4A6, ERBB2, FCER1A, FGF4, GRIN2A, GSTP1, HHIP, HLA-B, HLA-DMB, KIR2DL2, LMNA, MAP2K1, MAP2K2, MYH13, NRF1, PDGFRB, PDPK1, PGF, PPP3R1, RAC3, TNF, TUBB2A, UNG, VEGFB, WNT9B

Column: AMS-20-4-128387-s1.pdf-2-CREB3L1
Genes (28): ATP2A2, ATP6V0B, BRAF, CACNG6, CREB3, DCTN2, DVL2, FGF1, HLA-C, HLA-DMA, HLA-DMB, HSPA1A, IGF1R, IKBKB, IL7R, ILK, ITGA9, KIR2DL3, MAP2K1, MAP2K2, MAPK11, PGF, PIM2, PTK2, RAC2, RXRB, SLC4A4, WASL

Column: AMS-20-4-128387-s1.pdf-3-ACSS1
Genes (40): ABCC2, ADH1A, ADH4, AKR1B10, AKT2, ALDH3A2, ANAPC5, ANAPC7, ATG5, BID, CA1, CCL7, CNOT2, CYP26A1, DDB2, GUSB, HADHA, IL17RB, LAMP2, MAP3K1, NAMPT, NAT1, NR1H3, P2RX1, PARP3, PIP4K2B, POLR1E, PRKCG, PSMF1, RNASEH1, RPA3, RPA4, RPS15, SHMT2, SPCS1, SRSF9, TACR2, TAF13, VAMP7, YARS1

Column: AMS-20-4-128387-s1.pdf-3-ME1
Genes (39): ABCC3, ACOX1, ADH1A, AP1S3, APEX1, ARRB1, ATG7, ATP2A2, AWAT2, BRCA2, C1D, CCL7, CDC14B, EHHADH, ERBB4, GAD1, HAL, HLA-G, IARS2, INPP5D, MDM2, MGST1, MMAB, MMP1, PCNA, PNP, POLE2, POLR3C, PSME3, PTK2, RPA2, RPL14, SEC62, SMC1A, TAF10, TCERG1, THRA, UGT2A3, VAMP4

Column: AMS-20-4-128387-s1.pdf-3-ALDH3A2
Genes (37): ABCC4, AP3B1, APOA5, BTRC, CHP2, CTH, CYP2C8, DCP1A, ERBB2, EXO1, GAD2, HMOX2, IFNA6, IL23A, ITPR3, LDHAL6B, MCM5, MDM2, MGST1, MGST3, MUS81, NADK, POLD2, POLR3G, PRPF38B, PRSS3, PSMB9, RPA4, RPSA, SNAP23, SRP72, TACR1, TARS3, TP53I3, UBOX5, UGT1A1, VAV1

Column: AMS-20-4-128387-s1.pdf-3-ME2
Genes (36): ABCC5, ACSM4, BET1L, CCL14, CTF1, CYP2B6, DDB1, ERBB3, FMO3, GTF2H1, IFNA7, KLHL9, LAMP3, LARS1, MGST3, NNMT, PIKFYVE, PLCD3, PMAIP1, POLA2, POLE, POLR3B, PRKX, PRSS2, PSMD2, RASGRP3, RPS16, RXRB, SRP68, SUCLG1, TACR2, THOC1, TOP3A, UGT1A3, UGT2B11, ZCCHC7

Column: AMS-20-4-128387-s1.pdf-3-DLD
Genes (34): ABCA12, ATP6V0A4, CCL15, ENO1, FLT1, GSTA3, HMGCS2, IFNA8, MAP2K2, MCM7, MLYCD, NEIL3, NFKB2, NPY5R, PIDD1, PIKFYVE, PLRG1, POLE2, POLR2A, PPOX, PSMD3, RAD54B, RPL27, RXRG, SKP1, SPHK1, STX18, TAF6L, TGFB2, UBR5, UGT1A10, UGT2A3, VARS1, VPS37D

Column: AMS-20-4-128387-s1.pdf-4-SOD1
Genes (46): ADAM17, AKT1, AKT2, ARPC4, ATP1B1, CACNA1A, CARD8, CD19, CD276, CDK1, CHAD, CLDN20, CREB1, CREBBP, CUL1, GNAT3, HLA-B, IFNA6, INS, ITGA5, ITGB2, LEF1, MAP3K7, MAPK10, MAPK9, MME, MYH15, MYL12A, MYL6B, NRAS, ONECUT1, OR2D2, PARVG, PLA2G2E, PLA2G2F, PLXNA1, PRKCG, PRKCQ, PTPRJ, RIPK1, SPDYC, SPIRE2, TFPI, TGFB1, TPM2, WNT4

Column: AMS-20-4-128387-s1.pdf-4-NOS2
Genes (45): ADRB1, AKT3, ARPC3, ATP1B2, BID, CD14, CD22, CHP2, CLDN20, CR2, CXCL8, DTX1, EDN1, ETS1, FCGR3B, FOXA2, GNA12, GRIN1, HK1, HLA-A, IFNA8, IKBKB, IL13, ISG15, ITGA4, MAP3K14, MAPK11, MAPK12, MYL7, NRAS, OR4K2, PLA2G6, PLXNB3, PRICKLE1, PRKCG, PTPRN, RPS6KA3, SH2B1, SMAD3, TAS2R9, THBS4, THPO, VASP, VAV2, WNT1

Column: AMS-20-4-128387-s1.pdf-4-ACOX2
Genes (40): ADCY3, AKT1, AKT2, BRAF, CD19, CD81, CLDN20, COX7B, CSNK1E, F12, FCGR2A, HLA-DMA, HLA-G, IKBKB, IL2, INPP5K, IQGAP1, ITGA5, MAPK1, MAPK13, MYC, MYLK, NCOR2, NFKB1, NODAL, NRAS, OR2L8, PAK6, PDX1, PFN2, PIK3R5, PKLR, PLA2G2A, POLR3C, PTGS2, TAS2R4, TSC1, TUBB2A, VAV2, WNT9A

Column: AMS-20-4-128387-s1.pdf-5-RAB5A
Genes (32): AKT2, ARPC4, ATP1A4, ATP5PD, ATP5PO, BTK, CASP3, CGA, COL4A4, CREB3, F11R, FCGR3B, FLT3, FZD7, GRB2, GRIN2D, HIF1A, HLA-DMB, IL2, ITGA3, ITGA7, LMNA, MAP2K1, MAP2K2, MMP1, NCF4, PDGFRB, PRKACG, RB1, RET, RXRA, WNT11

Column: AMS-20-4-128387-s1.pdf-5-CREB3L3
Genes (32): AKT1, AKT2, ATP1B1, AXIN1, BLNK, BRAF, CACNG7, CD14, CD40LG, ERBB2, FCGR2A, FZD8, HLA-A, IFNA17, IKBKB, IL1A, IL1B, LEF1, MAP2K2, MAP2K3, MAPK9, MT-CO2, NCF2, NDUFA2, NRAS, POLR2K, RASSF1, RXRB, SHC4, SPI1, TPM1, WNT10B

Column: AMS-20-4-128387-s1.pdf-5-RAB11B
Genes (28): ACTG1, AKT2, AKT3, APAF1, ATP6V1F, AXIN2, C1QA, C8G, CD3E, CDK4, CLTCL1, COX5B, CTBP2, DSC2, FGFR2, GRB2, GRIA2, IFNA8, IL2, ITGA11, ITGA3, MAP3K7, MAPK3, MYC, NRAS, RNASE3, SKP2, SMAD3

Column: AMS-20-4-128387-s1.pdf-6-GNAS
Genes (24): AKT1, C7, CR1, E2F3, EGFR, EGLN2, EIF4G2, FAS, HIF1A, IGLL1, ITGA11, ITGB1, MAPK3, MT-ATP6, NRAS, PRKX, RAC1, SLC8A1, SMAD2, SOS1, TPO, VDAC2, WNT7A, YWHAQ

Column: AMS-20-4-128387-s1.pdf-6-DCTN4
Genes (27): ABL1, AKT3, ATP5PD, C8B, CACNA1F, CTNNA2, EGF, FGF12, H4C16, HIP1, HLA-DRB4, IKBKG, IL4, ITGB2, KDELR1, LAMB3, MAPK8, NFKB1, NRAS, PTPRC, RAC1, RUNX1, SHC3, TNFRSF1A, TUBAL3, UQCRQ, WNT8B

Column: AMS-20-4-128387-s1.pdf-7-FBP2
Genes (18): AGPAT3, ATP5MC3, CPT1B, CYP2U1, EHMT1, ENTPD8, GATM, GFUS, GPX2, HSD17B8, KYNU, MAN2A1, OXCT2, PIK3C2G, PNMT, POLR3C, SI, SMPD3

Column: AMS-20-4-128387-s1.pdf-7-LDHC
Genes (19): ACMSD, ALDH9A1, ALG5, ASAH2, ATP5MC1, BCAT1, CYP1A1, ECI1, GPX4, LYPLA1, PGM3, POLD2, POLR3F, PRODH2, PTEN, PTGES, SETD2, TPO, UGT1A9

Column: AMS-20-4-128387-s1.pdf-7-GAPDH
Genes (17): ACSL3, ALDH3A2, ATP5PB, AUH, B4GALT2, CYP1B1, G6PC2, GNPDA1, GPX5, IDH1, OAT, PIP4K2C, PLA2G1B, POLE, PRUNE1, SETDB2, TH

Column: AMS-20-4-128387-s1.pdf-7-ENO3
Genes (16): ACSL4, ADPRM, ATP5F1E, BCAT2, CAD, CKM, FAH, GANC, GMPPA, GPX1, MGAT5B, MINPP1, OPLAH, PLOD3, PNPLA3, STS

Column: AMS-20-4-128387-s1.pdf-7-ENO2
Genes (15): ACY1, ALG9, BCKDHA, CDIPT, CMPK2, COX5A, CYP4A22, G6PC1, GCLM, GPI, IPPK, NSD1, PDE4B, PLPP1, UGT2A1

Column: AMS-20-4-128387-s1.pdf-8-ABCD1
Genes (42): AKT2, APC, AXIN1, C5, CALML5, CAMK4, CD8B, CSF2RB, CSNK2A1, CTLA4, FLNA, GNAI2, GNRH2, GUCY1B1, IFNA7, IFNG, IKBKE, IL11, IL3RA, IRS1, IRS4, ITGB5, LFNG, MAPK1, MAPK3, MAPK7, MAPK8, MYL5, OR51S1, PIK3R5, PLA2G2D, PLCG1, PPP1CB, PRF1, PRKAA2, PRKACA, PRKACG, RAC1, SRGAP3, STK36, TLR8, ZBP1

Column: AMS-20-4-128387-s1.pdf-8-HACL1
Genes (40): ARPC5L, C4BPA, CAMK2A, CD4, CDC23, CFL1, COX4I1, CPT1C, CSF3, DHH, ENDOD1, EP300, FCGR2B, GNB1, GZMB, HDAC1, IFNA13, IFNB1, LAMC2, MAP3K14, MAPK1, MAPK8, MYH11, MYL10, MYL5, MYLK, NFAT5, NFATC2, NFKBIA, NRAS, OR52R1, PKM, PLA2G2D, PPP2CA, PRKAA1, PRKACG, PRKG2, SOS1, TICAM1, VEGFB

Column: AMS-20-4-128387-s1.pdf-8-GSTK1
Genes (41): APAF1, ARHGAP5, ATP1A1, C4B, CALM3, CAMK2B, CHUK, CIITA, CSF1R, CSNK2B, EGFR, GNAI1, GNAS, GRB2, GUCA1A, HDAC2, HLA-DRB1, HLA-DRB5, HRAS, IL33, IRF3, ITGAV, MAPK1, MAPK14, MAPKAPK3, MYC, MYH10, MYL5, NFATC1, NFKBIE, PAK5, PCK1, PDE3A, PIK3CG, PLD1, PLD2, PPP2R1A, PRKACA, SOCS3, STRADA, TAS2R20

Column: AMS-20-4-128387-s1.pdf-9-CREB5
Genes (22): AKT1, ARAF, ATP5MC3, CALML5, CAPN2, CCND1, CTNNB1, DAPK1, DCTN4, EGFR, GZMB, HRAS, ITGB4, KRAS, LAMB1, MAPK1, MAPK14, MAPK3, NFKBIA, RELA, TNNI3, TUBA8

Column: AMS-20-4-128387-s1.pdf-9-AQP2
Genes (25): ATP5MC2, CACNA1F, CCND1, CDKN2A, EP300, FCGR3A, GAB2, HLA-E, ITGB5, KIR2DL5A, LPL, MAPK12, MT-ATP8, NFKB1, PIK3R5, PRKAG3, PTEN, RELA, RUNX1, TCF7, TGFB2, THBS1, TUBA4A, WNT10B, WNT6

Column: AMS-20-4-128387-s1.pdf-9-DYNC1LI1
Genes (20): APC, BCL2, CAMK2A, CBL, COX5A, FZD5, HLA-DRB3, ITGB1, ITGB4, ITGB7, NDUFA2, NRAS, PDGFC, PIAS1, PRKACB, SOS1, TGFB1, TGFBR1, TP53, VEGFA

Column: AMS-20-4-128387-s1.pdf-10-PGAM4
Genes (7): MCCC1, PDE4C, PIPOX, POLR1E, SAT2, SRD5A2, TCIRG1

Column: AMS-20-4-128387-s1.pdf-10-ADH7
Genes (5): ALDH9A1, NT5C1A, PDE3B, SRD5A1, UQCRHL

Column: AMS-20-4-128387-s1.pdf-10-ADH6
Genes (5): ALDH3A2, ATP4B, CYP3A43, PDE4A, POLR3A

Column: AMS-20-4-128387-s1.pdf-10-LDHB
Genes (5): ATP6V1D, CKMT1B, CYP7B1, DCTD, NUDT2

Column: AMS-20-4-128387-s1.pdf-10-ALDH1A3
Genes (5): ATP4A, GMPR2, POLR2B, PYCR3, UGT1A9

Column: AMS-20-4-128387-s1.pdf-10-ALDH3B1
Genes (5): AKR1D1, ATP5F1A, GAMT, PDE6C, POLR2A

Column: AMS-20-4-128387-s1.pdf-10-ALDH3A2
Genes (5): CKMT2, PDE6A, POLR2C, SDHA, UGT2B7

Column: AMS-20-4-128387-s1.pdf-13-CYP4A22
Genes (21): AP3D1, ARFGAP3, CCL22, CD82, CNOT6, CSF1, DGKG, FABP2, GNA11, PSMB1, RPL22, SGO1, SMNDC1, SOS1, TGFBR1, UBE2J2, UGT1A6, UGT1A7, UGT2B10, UTS2R, WEE2

Column: AMS-20-4-128387-s1.pdf-13-DHRS4
Genes (20): BCAS2, BDKRB1, CD164, DGKA, DNM2, DUSP5, GNG13, GSTA1, GSTA2, MCM2, MYC, PCK1, PRLR, PSMA8, PTEN, PTTG1, RPL23A, SKP1, UGT2B7, VDAC1

Column: AMS-20-4-128387-s1.pdf-13-CYP1A1
Genes (20): ALDH3A1, ATP6V1H, BDKRB2, CALML3, CDK2, DGKI, DUSP6, HSPA8, LSM2, MAPK1, NCBP2, PRL, PTTG1, RPL18, SCP2, STAT5B, TRAF6, UGT1A6, UGT2B4, VDAC2

Column: AMS-20-4-128387-s1.pdf-13-ADH6
Genes (19): AKR1C2, CCL24, CDC25C, CDK4, CHRM2, DNASE2B, EXOSC9, MAOA, NFKBIB, NHLRC1, NRG4, PIP5K1C, PLA2G4E, PLCZ1, PLIN1, PRLHR, RAB31, RPL21, UGT2B15

Column: AMS-20-4-128387-s1.pdf-13-UGT2A1
Genes (18): AGA, AKR1C1, AOX1, CDC20, CSF2RB, CSH1, CYP4A22, DDX39B, DUSP4, EXOSC10, HRAS, NFKBIA, PIK3C3, PRKX, RAB11A, RPS3A, SERPINE1, UBE2N

Column: AMS-20-4-128387-s1.pdf-14-PEX11B
Genes (37): ADCY9, ALCAM, ARF6, BMP2, CAMK2B, CBLC, CCNA1, COL11A1, CPB2, CSF3R, CSNK1A1, DCT, EZR, FADD, FARP2, FGF6, G6PC2, GJD2, GNA12, IFITM1, IL3, LAMC1, MAPK1, MAPK12, MET, PIK3CB, PITX2, PRKAB2, PRKX, PTK2B, RAF1, RIGI, SORT1, TAS2R7, TNNC1, TRAF6, YES1

Column: AMS-20-4-128387-s1.pdf-14-PEX19
Genes (35): ARAF, ATP1A2, CALM3, CALML3, CAMK2D, CD46, CD59, COL1A1, CSF2, CSNK1D, CSNK2B, CXCL12, FGF5, GLI2, GNA13, GNAI2, IFNA1, LAMC3, LCP2, MAGI3, MAP3K2, MAVS, NFATC3, NFATC4, PIAS4, PIK3CD, PPP2R1B, PRKAB1, PRKACG, PRKCB, RELA, SELE, SLIT1, TAS2R13, WAS

Column: AMS-20-4-128387-s1.pdf-14-IDH1
Genes (38): ADCY8, ADCY9, CALML3, CD6, CD8A, CLDN23, CRKL, FGF3, GNAI1, GSK3B, HSP90AA1, ITPR1, KLRC1, LAMB1, LTBP1, MAPK8, MAPK9, NECTIN4, NFATC1, NLRC4, NTN1, OR10J5, OSMR, PIK3R2, PRKCB, PRKCD, PRKX, PROC, PTCH1, PTK2B, RAP1A, SLC9A6, SOCS3, SPHK2, STING1, TAS2R31, THBS2, TRAF6

Column: AMS-20-4-128387-s1.pdf-18-ALDH1A2
Genes (19): ALDH3A1, AP3M2, CACNG5, CCL16, CDC25A, CSF2RA, CWC15, CYP1A1, EDC3, FABP3, MAPK8, NPFFR2, PIK3C2B, PLN, RPL10A, TP53, TRAF6, UBE4B, YWHAZ

Column: AMS-20-4-128387-s1.pdf-18-RDH16
Genes (17): APLNR, BUB3, CBLB, CCNB1, CDC5L, CDK6, CTSD, CX3CL1, CYP1B1, CYP2A6, DCP1B, FABP7, GNG7, LDLR, PIK3C2A, PLCE1, RPS2

Column: AMS-20-4-128387-s1.pdf-18-UGT1A9
Genes (18): ACSL5, ADH6, CHRM3, CTSB, CYCS, CYP2A7, DDB2, GNG5, IL23R, KRAS, MRPL13, NMUR1, PIP5K1C, PTEN, SF3B5, SKIC8, YWHAG, YWHAZ

Column: AMS-20-4-128387-s1.pdf-18-RDH5
Genes (18): ADCY3, ADH7, ADIPOQ, ARSB, CBL, CCND2, CNOT8, GPR83, KRAS, NEDD4L, PIK3R3, RASGRP4, RPL17, SNRNP40, STEAP3, UGT2A1, XCL1, YWHAE

Column: AMS-20-4-128387-s1.pdf-18-UGT2B10
Genes (18): ACAP3, ALDH1A3, CALML5, CCNB2, CCNE1, CXCL5, CYP1A2, GABRQ, MAP3K2, PAPOLG, PIP4K2C, PRPF31, RPL15, SHC3, SLC27A6, SOCS3, TCIRG1, YWHAH

Column: AMS-20-4-128387-s1.pdf-19-DHRS4
Genes (28): BMP8B, CCL4L2, CD8B, CLDN17, COL1A2, FGA, HSPB1, IL12B, IL1B, IL1RAP, IL20, IL3, INPP5D, ITPR2, KIR3DL3, KRAS, LCK, LEFTY1, MYH3, PAK1, PRKCA, RAF1, RHOH, SKP1, TGFBR1, THBS1, TPM4, TRAF3

Column: AMS-20-4-128387-s1.pdf-19-PEX3
Genes (24): BIRC2, C1S, CD55, CD8A, CHUK, EGF, HLA-F, IFNA4, IL12A, LAT, MYH9, MYL9, PDGFD, PIK3AP1, PIK3R3, PTPN11, SEMA5A, SMAD7, SRC, TBL1Y, TNR, TRADD, UQCRFS1, WASL

Column: AMS-20-4-128387-s1.pdf-19-PEX10
Genes (25): ACTN4, BCL2L1, BTK, C1QB, CAMK2A, CARD11, CD44, CLDN10, DCC, GNAI1, IFNA1, IL1B, KCNMA1, KIR2DS3, LILRB3, MAP2K1, MAP2K7, MYH10, NRXN1, PIK3CA, PIN1, SMAD6, SPRED2, UQCRC1, YES1

Column: AMS-20-4-128387-s1.pdf-20-RAPGEF3
Genes (9): ARAF, CALML3, FGF4, FLOT1, GNAI2, PLCB1, PLCG1, SOS2, TRADD

Column: AMS-20-4-128387-s1.pdf-20-RAP1B
Genes (9): ADCY6, ARAF, ARHGDIA, CRKL, FGD1, G6PC2, OR7G2, PLK1, PRKCB

Column: AMS-20-4-128387-s1.pdf-20-CAMK2G
Genes (9): ACTN4, AGRP, ANAPC13, ARHGDIB, OR10V1, PPP2R1B, PRKAR1A, PRKCA, RAF1

Column: AMS-20-4-128387-s1.pdf-20-PRKACA
Genes (9): ACTN1, MOS, PDC, PLA2G4E, PLCB3, PLCB4, PRKAG1, PRKAR2A, YWHAG

Column: AMS-20-4-128387-s1.pdf-20-GNAQ
Genes (9): ADCY5, G6PC1, GNAQ, MAP2K2, OR7A10, PIK3R3, PRKAR1B, PRKCA, YWHAE

Column: AMS-20-4-128387-s1.pdf-21-ADAM10
Genes (14): BCL2L1, CDK4, CDKN1B, DNAH1, FYN, FZD2, IL1B, NFKB2, PAK1, PDGFA, PIK3CB, RAP1B, SLC18A2, TRAF2

Column: AMS-20-4-128387-s1.pdf-21-ATP5G1
Genes (15): BBC3, CDK4, CDK6, CYCS, EGF, FGF22, FHIT, GIT1, H3-3A, IRAK1, LAMB1, OCLN, PDGFB, PIM1, VEGFD

Column: AMS-20-4-128387-s1.pdf-21-ATP5F1
Genes (13): ATP6V1D, BDNF, C1R, CBLC, CDC42, CDKN1A, EGLN1, NFKB1, PDGFB, PIK3CD, RALBP1, TGFB3, TRAF1

Column: AMS-20-4-128387-s1.pdf-21-CDK5R1
Genes (11): ATP5MC2, COX8A, DCC, E2F2, E2F3, PIK3R2, PLCG2, PTEN, TP53, TPM3, VEGFD

Column: AMS-20-4-128387-s1.pdf-21-ERN1
Genes (12): AR, CALM3, COX7C, CREB3L3, CRK, E2F2, E2F3, HBEGF, HLA-DRB1, ITGA2, MYC, PIK3R1

Column: AMS-20-4-128387-s1.pdf-24-RPL13
Genes (15): ADCY1, ADCY9, AGTR1, CCR2, DET1, DNASE2, EGF, FGF9, GNB2, IQSEC2, PIK3CA, SHISA5, UBC, WBP11, YWHAE

Column: AMS-20-4-128387-s1.pdf-24-RPL41
Genes (15): ADCY6, BDKRB2, CCL24, CCL25, CCNB1, CCNE1, EREG, FGF8, GALR1, HLA-F, HNRNPU, PIK3CB, PPARG, RNF7, SORT1

Column: AMS-20-4-128387-s1.pdf-24-RPL10
Genes (15): ADCY7, AGTR2, ARAF, ASAH1, BIRC2, CCNG1, CSF3, CTNNBL1, FGF7, MET, ORC3, PDE1C, PIK3CD, PPARD, PRKX

Column: AMS-20-4-128387-s1.pdf-24-RPL39
Genes (15): ACSL1, ADCY5, AP4E1, CCND3, CCNE1, CYSLTR1, FGF6, GNG4, HLA-E, HNRNPK, NCK2, PLCG1, SSTR5, TGFBR2, UBE2U

Column: AMS-20-4-128387-s1.pdf-24-RPL11
Genes (15): ARAP3, CCNB3, FGF5, GALNS, GNA14, GNG3, PAK5, PLCG2, PTTG2, SCD5, SPDYA, SSTR4, TGFBR1, TRA2A, UBE2Z

Column: AMS-20-4-128387-s1.pdf-26-BMPR1A
Genes (19): ACTN2, C1R, CANX, CLDN6, CTNNA3, DHX58, GNAI2, HLA-B, IFNA2, IFNA21, ITGA6, LAMA3, MAPK10, PIK3CB, PIK3CD, PLA2G2C, PTPN6, RPS6KB1, SRGAP2

Column: AMS-20-4-128387-s1.pdf-26-ACVR2B
Genes (17): ACP1, CLDN1, HLA-A, HTR2B, IFNA1, IFNA8, ITGA1, ITGB8, KIR2DL3, MAPK11, MAPK3, NFATC2, PAK3, PLA2G2C, PLA2G2D, PRKCB, RASGRF1

Column: AMS-20-4-128387-s1.pdf-26-ACVR2A
Genes (19): AZI2, CD2, CISH, CSF3R, FOS, ICAM1, IFNA10, ILK, ITGA6, KLRC4, MAP2K2, PLA2G4F, PLCG1, PLCG2, PRKCA, PTPN1, RAC2, SEMA3D, TUBB8

Column: AMS-20-4-128387-s1.pdf-27-PPP3CA
Genes (8): ACSL3, FGFR4, GNAZ, MAPK9, MC1R, OR2C1, PRKACA, SHC1

Column: AMS-20-4-128387-s1.pdf-27-ATF4
Genes (9): ACSL4, CDK2, FGFR3, MAPK10, OR1F1, PLA2G2C, PRKAR2B, RIPK2, WNT3A

Column: AMS-20-4-128387-s1.pdf-27-CALM3
Genes (8): DVL3, FGFR1, MAPK11, OR1D2, PLA2G2D, PRKACB, RHOA, TSC2

Column: AMS-20-4-128387-s1.pdf-28-ATP5A1
Genes (14): ATP5F1E, BCL2, CDK6, CRKL, DAG1, ITGB8, MYH4, NCF1, PIK3CB, PIK3R2, SDHD, SHH, SRD5A2, TNNT2

Column: AMS-20-4-128387-s1.pdf-28-BACE1
Genes (14): ACTB, BCL2L1, CACNG3, CALML6, CDK6, COX5A, CREB3L2, CRKL, LAMB4, MYH7, MYL2, PIK3CD, SDHB, TLR4

Column: AMS-20-4-128387-s1.pdf-28-CALML3
Genes (14): BIRC2, CCDC6, CCND1, GAB1, GNAQ, HLA-DOB, ITGA6, MYH6, PIK3CD, PLD1, PRKX, SDHC, TAB1, TGFB1

Column: AMS-20-4-128387-s1.pdf-30-RPS26
Genes (12): ANAPC11, ATP6V0C, CAMK2D, CDK1, CLCF1, GNGT1, GRIK2, HSPA2, PDGFRA, PIAS4, PIK3CG, PTPN5

Column: AMS-20-4-128387-s1.pdf-30-RPS27
Genes (13): AGAP1, AIRE, CAMK2D, CAMK2G, CX3CL1, ESPL1, FGF21, GALC, GRIK3, HSPA1A, IL17B, MAP2K1, PIK3R1

Column: AMS-20-4-128387-s1.pdf-30-RPS25
Genes (13): ADCY4, ANAPC10, CAMK2G, CXCL12, DNM3, FBXO4, GNGT2, GNPTG, GRIA4, IL1R2, OCRL, PAK1, ZMAT2

Column: AMS-20-4-128387-s1.pdf-30-RPS29
Genes (12): AGAP2, CBLC, CCR10, GRID1, MAPK9, NEU1, PIK3R2, PRKACA, PRPF6, RAD21, RPS6KA2, XCL1

Column: AMS-20-4-128387-s1.pdf-30-RPLP0
Genes (12): AP3S2, CHMP4B, CXCL11, HUWE1, MAPK11, PIK3CB, PPP1CC, PRPF38A, RB1, SLC25A6, TSPO, XCR1

Column: AMS-20-4-128387-s1.pdf-30-RPS28
Genes (12): CBLC, CRKL, GLA, GNG2, HNRNPC, IL20, PPP1CB, PRKACG, RASGRP2, S1PR5, SKP2, UBE2B

Column: AMS-20-4-128387-s1.pdf-30-RPS24
Genes (12): ACAP2, ADCY2, CDC34, CUL1, DDX5, GGA3, GNAS, INHBE, MC3R, PIK3CD, PLA2G2A, PPP1CA

Column: AMS-20-4-128387-s1.pdf-32-TGFB2
Genes (8): CDH1, H4C12, PDGFB, PIK3CG, PRKAA1, TCF7L1, TNNT2, TP53

Column: AMS-20-4-128387-s1.pdf-32-TRAF5
Genes (7): DSP, E2F3, MACROH2A2, MYL2, PIK3R1, TCF7L1, TTN

Column: AMS-20-4-128387-s1.pdf-32-TRAF3
Genes (7): ACTB, DES, E2F2, FOXO1, H4C6, PIK3R2, TGFB1

Column: AMS-20-4-128387-s1.pdf-32-TGFB1
Genes (6): ADCY3, CTNNA3, H2AZ2, ITGA6, PDGFRA, PIK3CA

Column: AMS-20-4-128387-s1.pdf-32-TRAF2
Genes (6): ACTN2, ADCY2, CDK2, H4C3, PIK3CB, TGFB3

Column: AMS-20-4-128387-s1.pdf-32-TGFBR1
Genes (5): ACTB, CACNG4, E2F2, H4C8, PIK3CD

Column: AMS-20-4-128387-s1.pdf-33-RPS23
Genes (11): ANAPC2, CCR9, DHX38, EHD1, GRIA3, MAP2K3, MPL, NPC2, PLCG2, SLC25A4, UBE2E1

Column: AMS-20-4-128387-s1.pdf-33-RPS7
Genes (12): ATP2B3, CDC20, GRIA1, INHBC, ITCH, MAD2L1, MAPK1, MAPK13, PIK3CG, PXN, SGSH, SNRPG

Column: AMS-20-4-128387-s1.pdf-33-RPL10L
Genes (12): ANAPC4, AP1M2, ATP2B4, CDC42, CXCR3, IFNLR1, MAP2K1, MTNR1A, PIK3R1, RPS6KA1, SNRPE, UBE2D3

Column: AMS-20-4-128387-s1.pdf-33-RPL7
Genes (12): CD68, CSK, FGFR2, INHBA, ITCH, LEPR, PIK3R2, PLCG1, SH3GLB2, SMAD2, SNRPF, YWHAQ

Column: AMS-20-4-128387-s1.pdf-33-RPL6
Genes (11): CCL4L1, CD63, CDC23, KITLG, MAP2K7, MTNR1B, PARD6A, PLCG2, SNRPD2, UBE2Q1, YWHAQ

Column: AMS-20-4-128387-s1.pdf-35-THBS2
Genes (7): ACTN1, CD40, CLDN10, EFNB1, PRKACG, RAP1B, THBS1

Column: AMS-20-4-128387-s1.pdf-35-DCN
Genes (7): EFNA5, GNAS, ICAM2, PIK3R3, PRKCH, PSME2, TNC

Column: AMS-20-4-128387-s1.pdf-35-Unnamed_3
Genes (7): CAV3, CLDN2, CXCL9, EFNB2, F11R, HLA-DRB1, TUBB

Column: AMS-20-4-128387-s1.pdf-38-MAP2K7
Genes (6): CACNA1F, CDC25A, GYS1, ITGA10, OR3A1, TCF7

Column: AMS-20-4-128387-s1.pdf-38-MAP2K5
Genes (6): GYS2, HRAS, MAD2L2, MAP2K6, MAPK1, OR2AT4

Column: AMS-20-4-128387-s1.pdf-38-RPS6KA2
Genes (6): CACNA1S, CCNB1, INPP5D, ITGA8, OR3A2, TCF7L2

Column: AMS-20-4-128387-s1.pdf-38-RAPGEF1
Genes (6): ADCY4, HRAS, MAPK9, OR4F15, PFN3, PIK3CG

Column: AMS-20-4-128387-s1.pdf-38-RPS6KA3
Genes (6): FGF23, GRB2, HK3, OR4F6, PIK3R1, WNT1

Column: AMS-20-4-128387-s1.pdf-38-GRB2
Genes (6): CCNB3, EP300, LIMK2, MAPK10, MAPK3, OR1C1

Column: AMS-20-4-128387-s1.pdf-38-MAPK3
Genes (6): GSK3B, LIMK1, MAP2K2, MAPK7, OR4C15, PIK3R2

Column: AMS-20-4-128387-s1.pdf-38-RPS6KA4
Genes (5): FGF18, OR1A2, PTPRF, SOS1, WNT7A

Column: AMS-20-4-128387-s1.pdf-38-MAPK7
Genes (5): MAP2K1, MYL12B, OR4N4, PLA2G1B, WNT7B

Column: AMS-20-4-128387-s1.pdf-40-HSP90B1
Genes (5): HLA-DMA, ITGA6, PIK3CA, PIK3CG, PRKAG1

Column: AMS-20-4-128387-s1.pdf-40-MET
Genes (5): ACTN4, CCNE1, DES, PIK3CB, TGFB3

Column: AMS-20-4-128387-s1.pdf-40-TGFB3
Genes (5): CCNE2, H4C13, ITGA2, MYH7, PIK3R1

Column: AMS-20-4-128387-s1.pdf-41-SYF2
Genes (9): ATP2B1, AURKA, BCAR1, EP300, GABRD, IL1R2, MANBA, RNF41, UBE2W

Column: AMS-20-4-128387-s1.pdf-41-CRNKL1
Genes (10): CALM3, DNAJC6, GSK3B, KIT, MAN2B1, MAP2K5, MC5R, PPP2CB, PRKACB, WWP1

Column: AMS-20-4-128387-s1.pdf-41-U2SURP
Genes (10): ARF6, CD70, CDKN2A, GABRE, GNB5, PPIL2, PSAP, PTK2B, RASGRF2, SMC3

Column: AMS-20-4-128387-s1.pdf-41-PRPF4
Genes (9): ANAPC11, AP1M1, CDKN2D, CRK, GABRP, GRM5, PPP2R1B, PSD4, RELT

Column: AMS-20-4-128387-s1.pdf-43-RASA1
Genes (15): ASAP1, CLDN11, CLDN15, COL6A3, EGFR, IL19, MAPK1, MOS, NEO1, OR7D4, PPP1R3A, PPP3CB, RPS6KA1, TAB1, WNT5A

Column: AMS-20-4-128387-s1.pdf-43-EFNA1
Genes (15): CLDN7, COL5A2, CTNNB1, DLG1, HLA-C, IL10, ITPR2, KIR2DL1, LYN, OR9A4, PIK3R3, PRKCZ, RPS6KB1, TLR1, YWHAQ

Column: AMS-20-4-128387-s1.pdf-43-DPYSL5
Genes (14): CLDN22, COL6A1, FOS, HLA-B, HRAS, IL10RA, MMP14, MYL12B, OR5C1, PPP3CA, RPS6KB2, TMSB4Y, VAV3, WNT6

Column: AMS-20-4-128387-s1.pdf-43-SEMA3A
Genes (15): ACTG1, CLDN4, ESAM, FZD10, GIT1, KIR2DS4, LAMA1, MAPK8, OR4K14, PIK3CA, PIK3R1, PRKCZ, SOS1, SRC, TLR2

Column: AMS-20-4-128387-s1.pdf-43-UNC5C
Genes (15): CD48, CLDN3, CREB3L2, FSHB, HLA-DMB, IL10RB, IRF5, ITGA9, MSN, OR1L6, PIK3CB, PIK3R2, PRDM4, RAB13, TSC1

Column: AMS-20-4-128387-s1.pdf-45-LSM3
Genes (10): ADCY8, ANAPC13, CASP3, CCNA1, CXCL12, ELOB, GABRR1, LAPTM4B, LEP, WWP1

Column: AMS-20-4-128387-s1.pdf-45-SF3B4
Genes (10): CCR10, CDKN2B, GABRB3, HLA-C, IL19, MAP3K12, MOS, NAPSA, RYR1, SAE1

Column: AMS-20-4-128387-s1.pdf-45-PPIH
Genes (10): ADORA1, CDKN2C, CXCR4, FGFR3, GNB1, HEXB, LTA, PKMYT1, PLCB1, UBA2

Column: AMS-20-4-128387-s1.pdf-45-PHF5A
Genes (10): ADCY7, AP1S1, FPR3, OSM, PCNA, PPP3CA, PTK2B, RPS6KA2, SH3GL3, SYVN1

Column: AMS-20-4-128387-s1.pdf-45-SRSF10
Genes (10): CDC42, CXCR1, FPR2, GDF5, HEXA, PPP2R5A, PRKCA, PRKN, RPS6KA3, TTK

Column: AMS-20-4-128387-s1.pdf-45-SRSF6
Genes (10): CCNE2, FGF17, FPR1, IL15RA, NPC1, PKMYT1, PLCB2, PLCB3, SKP2, TSG101

Column: AMS-20-4-128387-s1.pdf-47-RAC1
Genes (14): ATF4, F11R, IL3RA, IL4, IQGAP2, ITGA4, LAT, MITF, OR2T12, PARD6G, PIK3R1, PPP1CA, PSEN1, RAP1A

Column: AMS-20-4-128387-s1.pdf-47-MAPK1
Genes (14): CALML6, FYN, FZD2, IL3, IRF7, ITGA3, KIR2DL4, NCKAP1, NTF4, OR14C36, PDCD1, PIK3R3, PPP1CB, TJAP1

Column: AMS-20-4-128387-s1.pdf-47-SEMA5B
Genes (13): CALML6, CLDN19, EP300, IL5, IRAK2, ITGA2B, MAPK3, OR11H6, PIK3R2, RAP1B, SPTAN1, ULBP1, VAV3

Column: AMS-20-4-128387-s1.pdf-47-HRAS
Genes (11): ABI2, CLDN14, FOS, IL2RG, ITGA7, KIR2DS1, NTF3, OR2T34, PKLR, PPP2R2A, PTPRF

Column: AMS-20-4-128387-s1.pdf-47-SEMA3B
Genes (11): CLDN15, CTNNB1, F2, IL2RB, INSR, IRAK1, ITGA5, OR2T10, PIK3CA, PIK3CG, ULBP2

Column: AMS-20-4-128387-s1.pdf-47-GSK3B
Genes (11): CBLB, CD226, CLDN9, COL5A1, F2R, KIR2DL2, OR2T8, PPP2R2B, RAP1A, SOS1, VAV3

Column: AMS-20-4-128387-s1.pdf-47-SEMA3E
Genes (11): ARHGEF6, CD99, COL4A6, KIR2DL3, MSN, OR2T3, OSM, PIK3R1, PIK3R3, RPS6, RRAS

Column: AMS-20-4-128387-s1.pdf-49-SRSF7
Genes (10): CUL1, CXCL10, E2F5, GRB2, HSPA1L, HTR5A, HYAL1, LTB, MAD2L2, RYR2

Column: AMS-20-4-128387-s1.pdf-49-SNRPB
Genes (10): ADCY6, CUL3, E2F4, FGF13, HSPA2, HTR2A, IL22RA1, PPID, PPP2R5B, TPP1

Column: AMS-20-4-128387-s1.pdf-49-PUF60
Genes (8): CLN3, CUL4B, E2F2, EPS15, HTR2C, MAPKAPK3, PRKCB, PRKCG

Column: AMS-20-4-128387-s1.pdf-52-IFNGR2
Genes (6): HRAS, IFNGR1, ITGAM, NCF1, OR6Q1, TP53

Column: AMS-20-4-128387-s1.pdf-52-IFNGR1
Genes (6): IFNB1, OR1G1, PAK4, PCK1, PIK3CD, RAPGEF4

Column: AMS-20-4-128387-s1.pdf-52-IFNB1
Genes (6): CYBA, GAB1, GSK3B, ITGA4, MICB, OR3A3

Column: AMS-20-4-128387-s1.pdf-52-IFNAR1
Genes (6): ARAF, CBLB, FASLG, ITGA3, OR1Q1, PIK3CG

Column: AMS-20-4-128387-s1.pdf-52-IFNAR2
Genes (6): CBL, ITGA2B, OR13A1, SHC2, TNFRSF10B, VAV3

Column: AMS-20-4-128387-s1.pdf-54-SRSF5
Genes (9): ADCY7, ANAPC2, CLTC, DNM1L, GHR, IKBKG, OPRL1, ORC1, PDE1A

Column: AMS-20-4-128387-s1.pdf-54-SNRNP70
Genes (9): ACP2, CXCL1, ERBB4, FANCL, GIPR, HRAS, HSPA1A, IL18RAP, ORC2

Column: AMS-20-4-128387-s1.pdf-54-PCBP1
Genes (9): ANAPC4, CACNA1A, CACNG2, CCNE2, CXCL9, GAA, HTR2B, SHC1, TFRC

Column: AMS-20-4-128387-s1.pdf-54-PPIL1
Genes (9): ACP5, CDK6, FGF23, GRIN1, IL17RA, OPRM1, PLCB3, SH3GL2, SMURF2

Column: AMS-20-4-128387-s1.pdf-54-SF3B14
Genes (9): CACNG3, CDC23, GALR2, GH1, GRIN2A, NAGA, ORC4, PLCB4, SMAP1

Column: AMS-20-4-128387-s1.pdf-56-IL21
Genes (6): APC2, ATF4, CYBB, EIF4E1B, GUCY2D, IFNAR1

Column: AMS-20-4-128387-s1.pdf-56-IL22RA1
Genes (5): MICA, MKNK2, MYH14, NTRK2, OR2M5

Column: AMS-20-4-128387-s1.pdf-56-IL20RA
Genes (5): EIF4E2, OR8D2, PDGFRB, PIK3CG, PIK3R3

Column: AMS-20-4-128387-s1.pdf-56-IL2
Genes (5): ARAF, IRS4, NCR3, OR4C16, PIP4K2B

Column: AMS-20-4-128387-s1.pdf-56-IL6R
Genes (5): CD244, NTRK1, OR4C11, TRIP10, WASF2

Column: AMS-20-4-128387-s1.pdf-56-PIK3R3
Genes (5): BRAF, GUCA1C, PIK3R1, PPP1R3B, PPP3CB

Column: AMS-20-4-128387-s1.pdf-56-CRLF2
Genes (5): OR1E1, PIK3R2, PIK3R3, PPP3CA, SLC9A1

Column: AMS-20-4-128387-s1.pdf-58-RAP1A
Genes (7): CACNA1E, CCNH, CX3CR1, CXCR4, DNM1, GABRA4, TRIP12

Column: AMS-20-4-128387-s1.pdf-58-MAPT
Genes (7): AVPR1A, CCL3L3, CCNB3, CXCR2, FGFR3, GRIN2D, UBE2F

Column: AMS-20-4-128387-s1.pdf-58-RAP1B
Genes (6): ANAPC13, CHRM5, GABRA1, GNG8, LDLRAP1, PDGFRB

Column: AMS-20-4-128387-s1.pdf-58-PPP3CB
Genes (6): AVPR1B, CACNA1B, CXCR1, EDA, FBXO2, RET

Column: AMS-20-4-128387-s1.pdf-58-PPP3CA
Genes (6): CCL28, CCR5, CXCL14, GABRA2, HERC4, NOS2

Column: AMS-20-4-128387-s1.pdf-58-CACNA1H
Genes (6): CACNA1C, HRH2, IL1A, PRKCD, PRKCZ, WWP2

Column: AMS-20-4-128387-s1.pdf-58-CACNA1G
Genes (6): EDAR, HCK, NOS1, PSD3, PTGDR, UBE2C

Column: AMS-20-4-128387-s1.pdf-63-FZD10
Genes (8): CLDN9, IRS4, OR4C6, PARD3, PIK3R1, PIP5K1A, SOCS4, VCL

Column: AMS-20-4-128387-s1.pdf-63-FZD5
Genes (6): CLCA2, ITGB7, PIK3CA, PIK3R1, SH2D1A, SHC3

Column: AMS-20-4-128387-s1.pdf-63-NKD2
Genes (5): OR4S2, PIK3CB, PIK3R2, PIP5K1B, VEGFA

Column: AMS-20-4-128387-s1.pdf-63-TCF7L1
Genes (5): CALML6, ITGAV, OR6B2, PIM1, VEGFC

Column: AMS-20-4-128387-s2.pdf-1-LGI1
Genes (47): LRRN1, METTL24, MME, MMP12, MMP7, MMP8, MMP9, MMRN1, MRAP2, MYOCD, MYOM1, NEGR1, NEXN, NLGN1, NPL, NPNT, NPR1, NPR3, NPY1R, PCDH20, PDE8B, PDZRN3, PLA2G7, PLCB4, PLD5, PLEK, PLIN2, PLN, PRDM1, PRUNE2, RGS1, RPS6KA6, RYR2, SBSPON, SCRG1, SEL1L3, SELE, SEMA3D, SLC22A3, SLC28A3, SLC2A12, TCEAL2, TDO2, THRB, TM4SF18, TPH1, TTLL7
